Paper: PMC10714481
Source: Rummagene, which extracts columns of genes from supplementary tables. Genes are given as human symbols even where the study used another organism, and not in the table's order.

Column: 12944_2023_1983_MOESM2_ESM.xlsx-Table_S8-Table_S8_Effects_of_genetically_proxied_lipid-lowering_variants_on_Human_lifespan; 12944_2023_1983_MOESM2_ESM.xlsx-Table_S9-Table_S9_Results_of_heterogeneity_and_pleiotropy_tests_for_the_causal_effects_of_circulating_Lipids_on_human_lifespan; 12944_2023_1983_MOESM2_ESM.xlsx-Table_S10-Unnamed_1; 12944_2023_1983_MOESM2_ESM.xlsx-Table_S11-Table_S11_Statistical_power_for_drug-target_MR_analyses
Caption: accessible GWAS summary data of European populations, and detailed information is presented in Table **S2**  Additional file 2: Table S2. Date resources of the exposures and outcomes used in this study. Table S3. The instrumental variables used for circulating lipids in the discovery datasets. Table S4. The instrumental variables used for circulating lipids in the validation datasets. Table S5. Association of circulating lipids with human Lifespan in the discovery and validation datasets. Table S6. Genetically instrumented lipid-lowering genetics variants of target genes in discovery datasets. Table S7. Genetically instrumented lipid-lowering genetics variants of target genes in validation datasets. Table S8. Effects of genetically proxied lipid-lowering variants on Human lifespan. Table S9. Results of heterogeneity and pleiotropy tests for the causal effects of circulating Lipids on human lifespan. Table S10. Sensitivity analysis using different LD r2 thresholds of the Lipid-lowering gene variants. Table S11. Statistical power for drug-target MR analyses. Table S12. Genetic association between the expression of lipid-lowering drug target genes in tissues and human lifespan. Table S13. Colocalization analysis for the serum LDLR expression on Human Lifespan
Genes (9): ANGPTL3, APOB, APOC3, CETP, HMGCR, LDLR, LPL, NPC1L1, PCSK9

Column: 12944_2023_Article_1983.nxml--Drug_Target
Caption: expert consensus and guidelines regarding lipid-lowering therapies [22, 23], which are summarized in Table **1**  Summary of genetically proxied lipid-lowering drug targetsLDL ReceptorHMGCRACLYPCSK9NPC1L1APOBCETP–Lipoprotein LipasePPARAANGPTL3APOC3
Genes (9): ACLY, ANGPTL3, APOB, APOC3, CETP, HMGCR, NPC1L1, PCSK9, PPARA
